Paper: PMC6213028
Source: Rummagene, which extracts columns of genes from supplementary tables. Genes are given as human symbols even where the study used another organism, and not in the table's order.

Column: ijms-19-03094.nxml--Gene
Caption: the Transcriptor First Strand cDNA Synthesis Kit (Roche, Basel, Switzerland). Forward and reverse primers (**Table 2**)  The primer sequenceVimentinFibronectinNOX2NOX4MMP-9MCP-1CCL5Beta-actin
Genes (5): CCL2 CCL5 CYBB MMP9 NOX4
